Source: Rummagene, which extracts columns of genes from supplementary tables. Genes are given as human symbols even where the study used another organism, and not in the table's order.

Genes (8): ABCC9, GABBR2, ABCC8, XIAP, INS, KCNJ8, GABBR1, GCK
Column: genes-16-01436.nxml-Table_1-Protein_and_orGene_Symbol

Paper: PMC12732491
